Paper: PMC11069541
Source: Rummagene, which extracts columns of genes from supplementary tables. Genes are given as human symbols even where the study used another organism, and not in the table's order.

Column: 42003_2024_6220_MOESM3_ESM.xlsx-Fig_1-Unnamed_2; 42003_2024_6220_MOESM3_ESM.xlsx-Fig_7-Unnamed_2
Genes (1011): AARS1 ABCE1 ABHD14B ACADVL ACAT1 ACAT2 ACLY ACO1 ACO2 ACOT7 ACOT9 ACSL3 ACTG1 ACTN1 ACTN4 ACTR1A ACTR1B ACTR2 ACTR3 ADD1 ADD3 ADH5 ADI1 ADK ADRM1 AFAP1 AHCY AHNAK AHSA1 AK1 AK3 AK5 AKAP12 AKR1A1 AKR1B1 AKR7A2 ALCAM ALDH18A1 ALDH7A1 ALDH9A1 ALDOA ALYREF ANKRD13A ANP32A ANP32B ANPEP ANXA1 ANXA11 ANXA4 ANXA5 ANXA6 ANXA7 AP1B1 AP1G1 AP1M1 AP2A1 AP2A2 AP2B1 AP2M1 AP2S1 AP3B1 AP3D1 APEH APEX1 APMAP APPL2 APRT ARCN1 ARF4 ARF6 ARHGAP1 ARHGAP18 ARHGDIA ARL3 ARL6IP5 ARPC1B ARPC2 ARPC3 ARPC5 ASPH ATAD3A ATIC ATL3 ATP1A1 ATP1B3 ATP2A2 ATP2B1 ATP2B4 ATP5F1A ATP5F1B ATP5F1C ATP5PB ATP5PD ATP5PF ATP5PO ATP6V1A ATP6V1B2 ATXN10 B2M BAG2 BAG3 BANF1 BASP1 BAX BCAP31 BCLAF1 BLVRA BLVRB BSG BUB3 BZW1 C1QBP C1orf198 CACYBP CALD1 CALR CALU CAMK2D CAND1 CANX CAP1 CAP2 CAPG CAPN1 CAPN2 CAPNS1 CAPRIN1 CAPZA1 CAPZA2 CAPZB CARHSP1 CARM1 CAST CAV1 CAV2 CAVIN1 CAVIN2 CAVIN3 CBR1 CCT2 CCT3 CCT4 CCT5 CCT6A CCT7 CCT8 CD248 CD44 CD47 CD63 CD81 CDC37 CDC42 CDH2 CDV3 CEP170 CFL1 CFL2 CHMP4B CIRBP CKAP4 CKAP5 CKB CLIC1 CLIC4 CLTA CLTB CLTC CMPK1 CNDP2 CNN1 CNN2 CNN3 CNOT12 COL1A1 COL1A2 COL6A1 COL6A2 COL6A3 COL8A1 COMT COPA COPB1 COPB2 COPE COPG1 COPS2 COPS4 COPS5 COPS6 COPZ1 CORO1B CORO1C COTL1 COX4I1 COX5A COX5B COX6A1 CPNE1 CPNE3 CRKL CRTAP CRYZ CS CSDE1 CSE1L CSPG4 CSRP1 CSRP2 CSTB CTNNA1 CTNNB1 CTNND1 CTSA CTSB CTSC CTSD CTTN CUTA CYB5B CYB5R3 CYFIP1 DAB2 DAD1 DARS1 DBI DBN1 DBNL DCTN2 DDAH1 DDB1 DDOST DDX1 DDX17 DDX5 DECR1 DEK DHCR7 DHX15 DHX9 DLD DLST DNAJA1 DNAJA2 DNAJC8 DNM2 DPP3 DPYSL2 DPYSL3 DSTN DTYMK DYNC1H1 DYNC1I2 DYNC1LI2 DYNLL1 EBP ECHS1 ECI2 ECM1 EDF1 EDIL3 EEA1 EEF1B2 EEF1D EEF1G EEF2 EGFR EHD1 EHD2 EIF2S1 EIF2S2 EIF3A EIF3B EIF3D EIF3E EIF3F EIF3G EIF3H EIF3I EIF3J EIF3K EIF3L EIF3M EIF4A1 EIF4A2 EIF4B EIF4G1 EIF4G2 EIF4H EIF5 ELAVL1 ELOB ELOC EMD EMILIN1 ENAH ENO1 EPB41L2 EPRS1 ERGIC1 ERH ERLIN2 ERO1A ERP29 ERP44 ESD ESYT1 ETF1 ETFA ETFB ETHE1 EWSR1 EZR FABP3 FAM114A1 FAP FARP1 FARSB FASN FDPS FERMT2 FH FHL2 FKBP10 FKBP3 FKBP4 FKBP8 FKBP9 FLII FLNA FLNB FLNC FN1 FSCN1 FSTL1 FUBP1 FUS G3BP1 G3BP2 G6PD GALK1 GALNT2 GANAB GAPDH GART GATD3 GBA1 GBE1 GBP1 GDI1 GDI2 GET3 GFPT1 GGH GJA1 GLB1 GLO1 GLOD4 GLRX GLRX3 GLS GMFB GMPS GNAI2 GNAQ GNB1 GNPDA1 GNS GORASP2 GOT1 GOT2 GPC1 GPD2 GPI GPX1 GPX8 GRB2 GREM1 GRHPR GSN GSR GSTM2 GSTM3 GSTO1 GSTP1 GYG1 H1-0 H1-2 H1-5 H4C1 HACD3 HADH HADHA HADHB HARS1 HDGF HDLBP HEBP1 HERC4 HEXA HEXB HGS HIBADH HINT1 HK1 HLA-A HLA-B HLA-C HM13 HMGA1 HMGB2 HMGCS1 HMGN2 HNRNPA0 HNRNPA2B1 HNRNPA3 HNRNPAB HNRNPC HNRNPD HNRNPDL HNRNPF HNRNPH1 HNRNPH3 HNRNPK HNRNPL HNRNPM HNRNPU HP1BP3 HPRT1 HSD17B12 HSD17B4 HSP90AA1 HSP90AB1 HSP90B1 HSPA2 HSPA4 HSPA5 HSPA8 HSPA9 HSPB1 HSPB6 HSPD1 HSPE1 HSPH1 HTRA1 HYOU1 IARS1 IDH1 IDH2 IDI1 IFI16 IGF2BP2 ILF2 ILF3 ILK IMMT IMPDH2 INF2 IPO5 IPO7 IQGAP1 ISG15 ITGA2 ITGA5 ITGA6 ITGAV ITGB1 JPT1 KARS1 KHDRBS1 KHSRP KIF5B KLC1 KPNA3 KPNB1 KTN1 LAMP1 LAMP2 LANCL1 LAP3 LARS1 LASP1 LDHA LDHB LETM1 LGALS1 LGALS3 LIMA1 LMAN1 LMAN2 LMNA LMNB2 LMO7 LOX LPP LRP1 LRPAP1 LRPPRC LRRC47 LRRC59 LSS LTA4H MACF1 MAGED2 MANF MAP1A MAP1B MAP2K1 MAP2K2 MAP4 MAPK1 MAPRE1 MARCKS MAT2A MATR3 MDH1 MDH2 MFGE8 MGLL MIF MLEC MRC2 MSN MT-CO3 MTAP MTCH2 MTHFD1 MTPN MVP MYDGF MYH9 MYL6 MYL9 MYLK MYO1B MYO1C MYOF NAA15 NACA NAGK NAP1L1 NAP1L4 NARS1 NCEH1 NCKAP1 NDRG1 NDUFAB1 NDUFS1 NDUFS3 NEXN NHLRC2 NIBAN2 NMT1 NNMT NNT NONO NPEPPS NPM1 NQO1 NSF NSFL1C NT5E NUCB1 NUCLEOLIN NUDC NUDT5 NUMA1 NXN OAT OGDH OLA1 OPTN OTUB1 OXCT1 OXSR1 P3H1 P4HA1 P4HA2 P4HB PA2G4 PABPC4 PAFAH1B1 PAFAH1B2 PAFAH1B3 PAICS PAK2 PALLD PALM2AKAP2 PAPSS2 PARK7 PARP1 PARVA PAWR PCBP1 PCBP2 PCMT1 PCNP PCYOX1 PDAP1 PDCD5 PDCD6 PDCD6IP PDGFRB PDHA1 PDHB PDIA3 PDIA4 PDIA6 PDLIM1 PDLIM2 PDLIM4 PDLIM5 PDLIM7 PDXK PEA15 PEBP1 PEPD PFDN1 PFDN2 PFDN5 PFKL PFKP PFN1 PFN2 PGAM1 PGD PGK1 PGLS PGM1 PGM2 PGM3 PGP PGRMC1 PGRMC2 PHB1 PHB2 PHGDH PICALM PITPNB PKM PLEC PLIN3 PLOD1 PLOD3 PLS3 PNP POFUT1 POGLUT3 PPA1 PPIA PPIB PPME1 PPP1CA PPP1CB PPP1R12A PPP2R1A PPP3CA PPP5C PRDX1 PRDX2 PRDX3 PRDX4 PRDX5 PRDX6 PREP PRKAR1A PRKAR2A PRKCA PRKCSH PRKDC PRMT1 PRPF19 PSMA1 PSMA3 PSMA4 PSMA5 PSMA6 PSMA7 PSMB1 PSMB2 PSMB3 PSMB4 PSMB5 PSMB6 PSMB7 PSMC1 PSMC2 PSMC3 PSMC4 PSMC5 PSMC6 PSMD1 PSMD11 PSMD12 PSMD13 PSMD14 PSMD2 PSMD3 PSMD4 PSMD5 PSMD6 PSMD8 PSMD9 PSME1 PSME2 PTBP1 PTGR1 PTK7 PTMA PTMS PUF60 PXN PYCARD PYGB PYGL QDPR QPRT RAB14 RAB18 RAB1A RAB1B RAB2A RAB32 RAB34 RAB3A RAB3B RAB5C RAB7A RAC2 RACK1 RAD23B RAI14 RAN RANBP1 RANGAP1 RAP1B RAP1GDS1 RARS1 RBBP7 RBM3 RCN1 RCN2 RCN3 RDX RECQL REEP5 RER1 REXO2 RHOA RHOC RMDN1 RNH1 RNPEP RPL10A RPL11 RPL12 RPL13 RPL14 RPL15 RPL18 RPL18A RPL19 RPL21 RPL22 RPL23 RPL23A RPL24 RPL26 RPL27 RPL27A RPL28 RPL29 RPL3 RPL30 RPL31 RPL32 RPL34 RPL35 RPL35A RPL38 RPL4 RPL5 RPL6 RPL7 RPL7A RPL8 RPL9 RPLP2 RPN1 RPN2 RPS10 RPS11 RPS12 RPS13 RPS14 RPS15 RPS15A RPS16 RPS18 RPS19 RPS2 RPS20 RPS21 RPS23 RPS24 RPS25 RPS27L RPS28 RPS29 RPS3 RPS3A RPS4X RPS5 RPS6 RPS7 RPS8 RPS9 RPSA RRAS2 RRBP1 RSU1 RTCB RTN4 RTRAF RUVBL1 RUVBL2 S100A10 S100A11 S100A13 S100A16 S100A4 S100A6 SACM1L SAE1 SBDS SCARB2 SCP2 SCRN1 SDCBP SDF4 SEC13 SEC22B SEC23A SEC24D SEC31A SEC61A1 SEC61B SEC62 SERBP1 SERPINB1 SERPINB2 SERPINB6 SERPINE1 SERPINH1 SF1 SFPQ SH3BGRL SH3BGRL3 SHMT2 SKP1 SLC16A3 SLC25A1 SLC25A11 SLC25A24 SLC25A3 SLC25A5 SLC25A6 SLC2A1 SLC3A2 SMS SND1 SNRPF SNX3 SOD1 SOD2 SPATS2L SPCS3 SPTAN1 SPTBN1 SQOR SQSTM1 SRI SRM SRP72 SRPRB SRSF1 SRSF2 SRSF3 SRSF7 SSB SSBP1 SSR1 SSR4 STAM STAT1 STIP1 STMN1 STOM STRAP STT3A STX12 SUB1 SUCLG1 SUGT1 SUMO2 SURF4 SWAP70 SYNCRIP SYNPO2 TAGLN TAGLN2 TALDO1 TARS1 TAX1BP3 TBCA TBCB TCP1 TECR TFG TFRC TGM2 TGOLN2 THBS1 THRAP3 TIMP2 TJP1 TKT TLN1 TMED10 TMED2 TMED9 TMEM109 TMEM33 TMEM43 TMOD3 TMPO TMSB10 TMSB4X TMX1 TMX3 TNPO1 TOR1AIP1 TPD52L2 TPI1 TPM1 TPM3 TPM4 TPP1 TPT1 TRIM25 TRIM28 TRIOBP TSN TUBB TUBB3 TUBB4B TUBB6 TUFM TWF1 TWF2 TXN TXNDC12 TXNDC5 TXNL1 TXNRD1 U2AF2 UACA UAP1 UBA1 UBA6 UBAP2L UBQLN2 UBR4 UGDH UGGT1 UGP2 UQCRC1 UQCRC2 USO1 USP14 USP5 VAMP3 VAPA VARS1 VASP VAT1 VAT1L VCL VCP VDAC1 VDAC2 VIM VPS26A VPS29 VPS35 WARS1 WDR1 XPO1 XRCC5 XRCC6 YAP1 YARS1 YBX1 YKT6 YWHAB YWHAE YWHAG YWHAH YWHAQ YWHAZ ZYX
